Gene lists read by software from the paper's tables and supplementary files (Rummagene). Names were converted to human gene symbols, whatever the organism studied; row order is not kept.

Genes (26): ANKZF1, ATAD1, DDIT3, DELE1, DNAJC15, EIF2AK1, GRPEL1, LTN1, NPLOC4, OMA1, PAM16, PARL, PTRH1, ROMO1, TCF25, TIMM23, TIMM44, TIMM50, TOMM20, TOMM22, TOMM40, TOMM5, TOMM6, TOMM7, TOMM70, UFD1
Column: v1.xml-Table_1-yeast

Paper: PMC13628044
